Paper: PMC10864427 (part 2 of 3)
Gene lists read by software from the paper's tables and supplementary files (Rummagene). Names were converted to human gene symbols, whatever the organism studied; row order is not kept.

Column: 262_2024_3627_MOESM5_ESM.pdf-45-Gene_name; 262_2024_3627_MOESM5_ESM.pdf-45-Gene_ID
Genes (46): TSLIG1, VRTN, VSIG10L, VSTM2A, VSTM2B, VSTM4, VSX2, VWC2, VWCE, VWF, WBP1, WDCP, WDFY1, WDR13, WDR19, WDR20, WDR27, WDR4, WDR87, WIF1, WNK2, WNK4, WNT2, WSB1, WSB2, WWC2, XCR1, XDH, XPO5, XPO7, XRCC5, XRCC6, YES1, YKT6, YOD1, YRDC, ZBED1, ZBTB20, ZBTB34, ZC2HC1A, ZC2HC1B, ZC3H10, ZC3H12C, ZC3H4, ZC3H6, ZC3H7B

Column: 262_2024_3627_MOESM5_ESM.pdf-46-Gene_name; 262_2024_3627_MOESM5_ESM.pdf-46-Gene_ID
Genes (45): ZDHHC18, ZDHHC19, ZDHHC5, ZFHX3, ZFHX4, ZFP41, ZFPL1, ZFPM1, ZFX, ZIC4, ZIM2, ZKSCAN5, ZMAT1, ZMAT3, ZMYND12, ZMYND19, ZNF10, ZNF136, ZNF148, ZNF2, ZNF260, ZNF274, ZNF322, ZNF326, ZNF354C, ZNF362, ZNF366, ZNF37A, ZNF385B, ZNF391, ZNF407, ZNF41, ZNF410, ZNF414, ZNF420, ZNF432, ZNF442, ZNF449, ZNF467, ZNF490, ZNF497, ZNF502, ZNF514, ZNF516, ZNF521

Column: 262_2024_3627_MOESM5_ESM.pdf-47-Gene_name; 262_2024_3627_MOESM5_ESM.pdf-47-Gene_ID
Genes (20): ZNF541, ZNF550, ZNF566, ZNF568, ZNF578, ZNF586, ZNF598, ZNF609, ZNF625, ZNF644, ZNF649, ZNF655, ZNF664, ZNF692, ZNF7, ZNF785, ZNF827, ZNF841, ZPLD1, ZSCAN18

Column: 262_2024_3627_MOESM6_ESM.pdf-0-Gene_name
Genes (30): A4GALT, AACS, AAK1, AASDHPPT, ABCA13, ABCA2, ABCA7, ABCC5, ABCD3, ABCF2, ABCF3, ABCG4, ABHD17A, ABHD17B, ABHD2, ABI2, ABL2, ABLIM1, ABLIM2, ABLIM3, ACAA2, ACAD11, ACADVL, ACAP3, ACCS, ACOT11, ACP3, ACP4, ACRV1, ACSBG1

Column: 262_2024_3627_MOESM6_ESM.pdf-0-Gene_ID
Genes (32): A4GALT, AACS, AAK1, AASDHPPT, ABCA13, ABCA2, ABCA7, ABCC5, ABCD3, ABCF2, ABCF3, ABCG4, ABHD17A, ABHD17B, ABHD2, ABI2, ABL2, ABLIM1, ABLIM2, ABLIM3, ACAA2, ACAD11, ACADVL, ACAP3, ACCS, ACOT11, ACP3, ACP4, ACRV1, ACSBG1, FOXL3, LOC122455342

Column: 262_2024_3627_MOESM6_ESM.pdf-1-Gene_name
Genes (44): ACSF2, ACSM3, ACTC1, ACTL10, ACTR3, ACTR3C, ACVR1B, ADA2, ADAM12, ADAM15, ADAM21, ADAM28, ADAM7, ADAMTS13, ADAMTS17, ADAMTS20, ADAMTS3, ADAMTS4, ADAMTS9, ADAMTSL1, ADAMTSL3, ADAMTSL4, ADAT2, ADCK2, ADCY1, ADCY10, ADCY3, ADCY5, ADCY8, ADCY9, ADCYAP1, ADCYAP1R1, ADD1, ADGRA2, ADGRB1, ADGRD2, ADGRE2, ADGRG7, ADGRL1, ADGRL3, ADH5, ADNP, ADPRH, MAPDA

Column: 262_2024_3627_MOESM6_ESM.pdf-1-Gene_ID
Genes (43): ACSF2, ACSM3, ACTC1, ACTR3, ACTR3C, ACVR1B, ADA2, ADAM12, ADAM15, ADAM21, ADAM28, ADAM7, ADAMTS13, ADAMTS17, ADAMTS20, ADAMTS3, ADAMTS4, ADAMTS9, ADAMTSL1, ADAMTSL3, ADAMTSL4, ADAT2, ADCK2, ADCY1, ADCY10, ADCY3, ADCY5, ADCY8, ADCY9, ADCYAP1, ADCYAP1R1, ADD1, ADGRA2, ADGRB1, ADGRD2, ADGRE2, ADGRG7, ADGRL1, ADGRL3, ADH5, ADNP, ADPRH, MAPDA

Column: 262_2024_3627_MOESM6_ESM.pdf-2-Gene_name
Genes (44): AEBP2, AFAP1L1, AFTPH, AGAP1, AGAP3, AGFG1, AGFG2, AGL, AGPAT3, AGRN, AHCYL1, AHDC1, AHNAK, AICDA, AIDA, AIF1L, AIPL1, AK2, AK3, AKNA, AKR1C1, AKT2, ALDH1A3, ALDH1L1, ALDH3A2, ALDH8A1, ALDH9A1, ALG10, ALKBH4, ALKBH6, ALMS1, ALPI, ALPK3, ALPL, ALX4, AMDHD2, AMER2, AMFR, AMIGO3, AMT, AMZ1, ANAPC4, ANGPT1, ANGPTL5

Column: 262_2024_3627_MOESM6_ESM.pdf-2-Gene_ID
Genes (45): AEBP2, AFAP1L1, AFTPH, AGAP1, AGAP3, AGFG1, AGFG2, AGL, AGPAT3, AGRN, AHCYL1, AHDC1, AHNAK, AICDA, AIDA, AIF1L, AIPL1, AK2, AK3, AKNA, AKR1C1, AKT2, ALDH1A3, ALDH1L1, ALDH3A2, ALDH8A1, ALDH9A1, ALG10, ALKBH4, ALKBH6, ALMS1, ALPI, ALPK3, ALPL, ALX4, AMDHD2, AMER2, AMFR, AMIGO3, AMT, AMZ1, ANAPC4, ANGPT1, ANGPTL5, LOC128125822

Column: 262_2024_3627_MOESM6_ESM.pdf-3-Gene_name; 262_2024_3627_MOESM6_ESM.pdf-3-Gene_ID
Genes (42): ANGPTL6, ANGPTL7, ANK1, ANK2, ANK3, ANKEF1, ANKFY1, ANKH, ANKIB1, ANKK1, ANKLE2, ANKRD13A, ANKRD13C, ANKRD13D, ANKRD29, ANKRD30B, ANKRD33, ANKRD36, ANKRD36C, ANKRD40, ANKRD45, ANKRD49, ANKRD52, ANKS1B, ANKZF1, ANO4, ANO7, ANO8, ANPEP, ANXA2, AOAH, AOC1, AOC3, AP1M2, AP2A2, AP3M1, AP3S2, AP4M1, APAF1, APBB1IP, APEX2, APH1A

Column: 262_2024_3627_MOESM6_ESM.pdf-4-Gene_name; 262_2024_3627_MOESM6_ESM.pdf-4-Gene_ID
Genes (40): APLP2, APOA2, AQP3, AQP8, ARCN1, AREG, AREL1, ARF1, ARFGEF1, ARFGEF2, ARFGEF3, ARFIP1, ARGLU1, ARHGAP10, ARHGAP12, ARHGAP18, ARHGAP20, ARHGAP26, ARHGAP29, ARHGAP31, ARHGAP33, ARHGAP44, ARHGAP6, ARHGAP8, ARHGEF1, ARHGEF11, ARHGEF12, ARHGEF15, ARHGEF16, ARHGEF2, ARHGEF28, ARHGEF5, ARID1A, ARID4A, ARIH1, ARL10, ARL15, ARL4C, ARL5B, ARMC12

Column: 262_2024_3627_MOESM6_ESM.pdf-5-Gene_name; 262_2024_3627_MOESM6_ESM.pdf-5-Gene_ID
Genes (41): ARMC6, ARNT, ARNT2, ARPC5L, ART4, ARX, ASAP1, ASB13, ASB15, ASCC1, ASIC3, ASPHD2, ASPM, ASPN, ASPSCR1, ASXL2, ATAD3A, ATAD3B, ATAD5, ATF7IP2, ATG7, ATP10D, ATP11A, ATP11B, ATP13A2, ATP13A3, ATP1B1, ATP2B2, ATP2B3, ATP5F1A, ATP5F1C, ATP6V0D1, ATP6V1B1, ATP7A, ATP8A2, ATP8B3, ATPAF2, ATXN1, ATXN3, ATXN7L1, BMAL2

Column: 262_2024_3627_MOESM6_ESM.pdf-6-Gene_name; 262_2024_3627_MOESM6_ESM.pdf-6-Gene_ID
Genes (46): AVIL, AVL9, AZGP1, B3GALNT2, B3GAT3, B3GLCT, B4GALT1, B4GALT2, B4GALT6, BAALC, BABAM2, BACE1, BAHCC1, BAIAP2L2, BANF1, BAZ1B, BBS7, BCAP29, BCAS1, BCKDHA, BCKDHB, BCL2L14, BCL9, BCL9L, BCLAF1, BCLAF3, BCO2, BCOR, BCR, BDNF, BEND3, BHLHE22, BICRA, BID, BIN1, BIRC2, BLK, BLOC1S2, BLOC1S6, BMF, BMP2K, BNC2, BPGM, BPTF, BRAF, BRAP

Column: 262_2024_3627_MOESM6_ESM.pdf-7-Gene_name; 262_2024_3627_MOESM6_ESM.pdf-7-Gene_ID
Genes (43): BRCA1, BRCA2, BRD1, BRD3, BRF1, BRIX1, BRK1, BTAF1, BTBD8, BTN3A2, BUD23, C10orf105, C14orf132, C17orf58, C17orf67, C1D, C1QTNF6, C1QTNF9, C1orf21, C1orf226, C22orf23, C2CD3, C2CD4D, C2orf42, C2orf68, C2orf69, C4orf54, C5, C5orf15, C7, C8orf34, C8orf82, C9orf153, CATSPERT, CEP15, CFAP418, FAM194C, FIRRM, PGCKA1, PRMT2IP, RIMOC1, RLIG1, SPMIP4

Column: 262_2024_3627_MOESM6_ESM.pdf-8-Gene_name; 262_2024_3627_MOESM6_ESM.pdf-8-Gene_ID
Genes (40): CA13, CA5B, CABIN1, CABLES2, CABP1, CACNA1A, CACNA1C, CACNA1D, CACNA1H, CACNB1, CACNB4, CADM1, CADM3, CALCOCO1, CALHM1, CALHM3, CALN1, CAMK2N1, CAMK4, CAMKV, CAMTA1, CAPN1, CAPN10, CAPN2, CAPN8, CAPRIN2, CAPZB, CARD11, CARF, CARMIL2, CASKIN2, CASP2, CASP3, CASR, CASS4, CASTOR2, CASZ1, CATSPERG, CAV1, QNG1

Column: 262_2024_3627_MOESM6_ESM.pdf-9-Gene_name; 262_2024_3627_MOESM6_ESM.pdf-9-Gene_ID
Genes (49): CBFA2T2, CBLL1, CBLN4, CBR4, CBX1, CC2D1A, CC2D1B, CCAR2, CCDC110, CCDC117, CCDC148, CCDC171, CCDC25, CCDC30, CCDC40, CCDC68, CCDC71, CCDC73, CCDC85C, CCDC88A, CCDC88C, CCDC89, CCKBR, CCL22, CCN2, CCNB1, CCND2, CCNE2, CCNI2, CCT8, CD163L1, CD1D, CD300E, CD37, CD3G, CD44, CD59, CD6, CD96, CDC123, CDC14B, CDC25A, CDC27, CDC42, CDC42BPB, CDC42BPG, CDC5L, CDC7, ZNG1A

Column: 262_2024_3627_MOESM6_ESM.pdf-10-Gene_name; 262_2024_3627_MOESM6_ESM.pdf-10-Gene_ID
Genes (45): CDC73, CDCA5, CDH15, CDH19, CDH2, CDH20, CDH24, CDH4, CDHR1, CDHR2, CDHR4, CDK15, CDK16, CDK4, CDK5RAP2, CDK6, CDK9, CDKN2AIP, CDKN2B, CDKN3, CDV3, CDX2, CEACAM20, CELF2, CELSR1, CELSR2, CELSR3, CEMIP, CENPS, CENPV, CEP126, CEP164, CEP192, CEP290, CEP295, CEP350, CEP41, CEP70, CEP78, CEP85L, CERS6, CES3, CES4A, CETN3, CFAP221

Column: 262_2024_3627_MOESM6_ESM.pdf-11-Gene_name
Genes (44): CFAP44, CFAP47, CFHR3, CFHR5, CFL2, CGAS, CGN, CGREF1, CHAD, CHAT, CHCHD1, CHD1, CHD2, CHEK2, CHERP, CHMP7, CHN2, CHRAC1, CHRNA1, CHRNA2, CHST15, CHST2, CHST3, CHST5, CHSY3, CIC, CILP2, CIRBP, CIT, CIZ1, CKAP2L, CKB, CLCA2, CLCA4, CLCC1, CLCN2, CLCN3, CLCN4, CLCN5, CLDN19, CLEC10A, CLEC3A, CLIP3, CLMN

Column: 262_2024_3627_MOESM6_ESM.pdf-11-Gene_ID
Genes (43): CFAP44, CFAP47, CFHR3, CFHR5, CFL2, CGAS, CGN, CGREF1, CHAD, CHAT, CHCHD1, CHD1, CHD2, CHEK2, CHERP, CHMP7, CHRAC1, CHRNA1, CHRNA2, CHST15, CHST2, CHST3, CHST5, CHSY3, CIC, CILP2, CIRBP, CIT, CIZ1, CKAP2L, CKB, CLCA2, CLCA4, CLCC1, CLCN2, CLCN3, CLCN4, CLCN5, CLDN19, CLEC10A, CLEC3A, CLIP3, CLMN

Column: 262_2024_3627_MOESM6_ESM.pdf-12-Gene_name; 262_2024_3627_MOESM6_ESM.pdf-12-Gene_ID
Genes (40): CLOCK, CLPX, CLSPN, CLU, CLYBL, CMPK2, CMSS1, CMTM6, CMYA5, CNIH4, CNNM2, CNNM3, CNOT1, CNOT4, CNOT6L, CNOT9, CNST, CNTLN, CNTNAP1, CNTNAP5, COA6, COBL, COCH, COG6, COL10A1, COL11A1, COL12A1, COL16A1, COL17A1, COL18A1, COL1A1, COL1A2, COL22A1, COL27A1, COL3A1, COL4A4, COL5A2, COL6A2, COL6A3, COL8A1

Column: 262_2024_3627_MOESM6_ESM.pdf-13-Gene_name; 262_2024_3627_MOESM6_ESM.pdf-13-Gene_ID
Genes (38): COL9A3, COMP, COP1, COPA, COPB2, COPG1, COPG2, COQ6, CORO2A, CPA5, CPAMD8, CPEB2, CPED1, CPNE3, CPNE7, CPOX, CPSF1, CPSF7, CPTP, CPXM2, CR1, CRACR2B, CRAT, CRB1, CREB3L2, CREBRF, CREG2, CRELD1, CRIM1, CROCC, CRY1, CRYAA, CRYBG1, CRYZ, CSAD, CSMD1, CSMD2, CSMD3

Column: 262_2024_3627_MOESM6_ESM.pdf-14-Gene_name
Genes (45): CSNK1A1, CSNK1G1, CSNK1G2, CSNK1G3, CSPP1, CTAGE9, CTDSPL, CTDSPL2, CTNNA2, CTR9, CTRL, CTTNBP2, CTTNBP2NL, CUBN, CUL1, CUL7, CUX1, CWC22, CXCL12, CXCL5, CXorf58, CYBRD1, CYP1A2, CYP2B6, CYP3A7, CYP4B1, CYP4F12, CYS1, CYTH1, CYYR1, DAAM2, DACT2, DAGLA, DAGLB, DBF4B, DBP, DBX2, DCAF1, DCAF10, DCAF8L1, DCHS1, DCLK1, DCP2, DCTN1, ZFTRAF1

Column: 262_2024_3627_MOESM6_ESM.pdf-14-Gene_ID
Genes (45): CSNK1A1, CSNK1G1, CSNK1G2, CSNK1G3, CSPP1, CTAGE9, CTDSPL, CTDSPL2, CTNNA2, CTR9, CTRL, CTTNBP2, CTTNBP2NL, CUBN, CUL1, CUL7, CUX1, CWC22, CXCL12, CXCL5, CXorf58, CYBRD1, CYP1A2, CYP3A7, CYP3A7-CYP3A51P, CYP4B1, CYP4F12, CYS1, CYTH1, CYYR1, DAAM2, DACT2, DAGLA, DAGLB, DBF4B, DBP, DBX2, DCAF1, DCAF10, DCAF8L1, DCHS1, DCLK1, DCP2, DCTN1, ZFTRAF1

Column: 262_2024_3627_MOESM6_ESM.pdf-15-Gene_name; 262_2024_3627_MOESM6_ESM.pdf-15-Gene_ID
Genes (44): DCTN6, DCUN1D1, DDAH1, DDB1, DDB2, DDHD2, DDI1, DDR2, DDX1, DDX20, DDX23, DDX3X, DDX46, DDX60L, DEGS1, DENND1B, DENND5A, DENND5B, DENND6A, DENR, DEPDC5, DERL1, DERL2, DESI1, DFFA, DFFB, DGAT1, DGKB, DGKG, DGKI, DGKQ, DHDH, DHRS7, DHX30, DHX32, DHX33, DIP2C, DIPK1A, DIPK1B, DIPK2A, DISC1, DLD, DLEC1, RIGI

Column: 262_2024_3627_MOESM6_ESM.pdf-16-Gene_name; 262_2024_3627_MOESM6_ESM.pdf-16-Gene_ID
Genes (44): DLG1, DLG2, DLG4, DLGAP5, DLX3, DMBT1, DMRT1, DMRT3, DMTN, DNAAF3, DNAH1, DNAH10, DNAH11, DNAH17, DNAH5, DNAI2, DNAJA1, DNAJB14, DNAJB2, DNAJC18, DNAJC6, DNAJC8, DNASE1, DNLZ, DNM1, DNMT1, DNMT3B, DOC2A, DOCK1, DOCK10, DOCK2, DOCK3, DOCK5, DOCK6, DOCK7, DOP1B, DPF3, DPH5, DPP4, DPP6, DPPA4, DQX1, DRAM2, DRAXIN

Column: 262_2024_3627_MOESM6_ESM.pdf-17-Gene_name; 262_2024_3627_MOESM6_ESM.pdf-17-Gene_ID
Genes (48): DSC1, DSE, DSG3, DSP, DST, DSTN, DTX2, DUSP10, DUSP11, DUSP4, DUSP7, DUSP9, DUT, DYNAP, DYNC1LI1, DYNC2H1, DYNC2LI1, DYNLL1, E2F3, EBF2, EBF3, ECEL1, ECHDC3, ECPAS, ECRG4, ECT2L, EDEM1, EDEM3, EDNRA, EEF1A1, EEF1AKMT1, EEF2KMT, EFCAB11, EFHB, EFHC2, EFNB2, EFTUD2, EGFR, EGLN1, EGLN3, EHD2, EIF1, EIF1AX, EIF2A, EIF2AK2, EIF2AK3, EIF2AK4, EIF3C

Column: 262_2024_3627_MOESM6_ESM.pdf-18-Gene_name; 262_2024_3627_MOESM6_ESM.pdf-18-Gene_ID
Genes (41): EIF3F, EIF3L, EIF4A2, EIF4E, EIF4E3, EIF4EBP2, EIF4G3, EIF4H, EIF5A, EIF5B, ELK1, ELMO2, ELOA, ELOVL2, ELP5, EMC1, EMC3, EML3, EMX2, EN2, ENDOU, ENGASE, ENO1, ENPP1, ENSA, ENTPD6, ENTR1, EOMES, EP400, EPB41L2, EPB41L4B, EPC1, EPG5, EPHA10, EPHA4, EPHB2, EPHX2, EPN2, EPPK1, EPS8, MIDEAS

Column: 262_2024_3627_MOESM6_ESM.pdf-19-Gene_name; 262_2024_3627_MOESM6_ESM.pdf-19-Gene_ID
Genes (46): EPS8L2, ERAP1, ERBB3, ERBB4, ERBIN, ERC1, ERCC1, ERCC2, ERCC3, ERCC6, ERG, ERG28, ERGIC2, ERGIC3, ERICH5, ERICH6, ERLIN1, ERMP1, ERP27, ESPL1, ESPN, ESR1, ESRP1, ESYT1, ETHE1, ETS2, ETV1, ETV3, ETV5, EVC, EVI5, EVX2, EWSR1, EXD3, EXOC3, EXOC5, EXOC6, EXOC8, EXT1, EXTL1, EYA1, EYA4, F11R, FA2H, FABP5, FABP7

Column: 262_2024_3627_MOESM6_ESM.pdf-20-Gene_name; 262_2024_3627_MOESM6_ESM.pdf-20-Gene_ID
Genes (47): ATOSB, FABP7, FAF2, FAH, FAHD2A, FAM107B, FAM131A, FAM135B, FAM13B, FAM161A, FAM161B, FAM169A, FAM171A2, FAM171B, FAM177B, FAM178B, FAM186A, FAM193A, FAM193B, FAM204A, FAM25G, FAM3A, FAM43B, FAM76B, FAM91A1, FANCE, FANCF, FANCM, FAR1, FARP1, FARSA, FAS, FBN1, FBN3, FBRS, FBXO11, FBXO22, FBXO28, FBXO32, FBXO42, FBXO9, FHIP1B, FHIP2A, GARIN4, GARIN5B, HYCC2, PSME3IP1

Column: 262_2024_3627_MOESM6_ESM.pdf-21-Gene_name; 262_2024_3627_MOESM6_ESM.pdf-21-Gene_ID
Genes (43): FBXW12, FCER2, FCHO1, FCHO2, FCRL4, FCRL5, FER1L5, FER1L6, FES, FGD3, FGD6, FGF20, FGF6, FGF7, FGFR1OP2, FGFR4, FHDC1, FHL2, FIGLA, FIP1L1, FKBP14, FKTN, FLG, FLI1, FLII, FLNB, FLNC, FLRT2, FLRT3, FLT4, FMNL1, FMNL3, FMO5, FMOD, FNBP1, FNDC3B, FNDC5, FNIP1, FOXA1, FOXA2, FOXD2, FOXJ2, FOXL2NB

Column: 262_2024_3627_MOESM6_ESM.pdf-22-Gene_name; 262_2024_3627_MOESM6_ESM.pdf-22-Gene_ID
Genes (44): FOXN2, FOXP4, FOXRED2, FPGT, FRAT2, FRMD1, FRMPD1, FRMPD3, FRYL, FSD1, FSD1L, FSD2, FSIP2, FTCDNL1, FUS, FUT2, FXR1, FZD2, FZD3, FZD4, FZD6, G6PC1, GAA, GAB1, GABARAP, GABBR2, GABPA, GABPB2, GABRA4, GABRB2, GAK, GAL3ST3, GAL3ST4, GALC, GALNT10, GALNT11, GALNT14, GALNT7, GALNTL6, GAN, GAPT, GAREM1, GAS7, GASK1B

Column: 262_2024_3627_MOESM6_ESM.pdf-23-Gene_name; 262_2024_3627_MOESM6_ESM.pdf-23-Gene_ID
Genes (49): GATA1, GATA3, GATA4, GATA5, GCM1, GCNA, GCNT1, GCNT2, GCSAM, GCSAML, GDE1, GDNF, GDPD2, GDPD3, GDPD4, GET4, GFM1, GFPT2, GGA2, GIGYF1, GIMAP1, GIMAP5, GINS1, GINS4, GIPC2, GIT2, GJA4, GJA5, GJB5, GK5, GLDN, GLI2, GLIPR2, GLMP, GLS, GLT1D1, GLT8D2, GNAI2, GNAL, GNAQ, GNAS, GOLPH3, GOSR1, GP2, GPAT2, GPATCH2, GPC4, GPC6, GPER1

Column: 262_2024_3627_MOESM6_ESM.pdf-24-Gene_name; 262_2024_3627_MOESM6_ESM.pdf-24-Gene_ID
Genes (46): GPM6A, GPNMB, GPR137C, GPR171, GPR25, GPR34, GPRC5B, GPS1, GPSM1, GPSM2, GPT2, GRAMD1B, GRAMD2B, GREM2, GRHPR, GRIA2, GRIN2A, GRIPAP1, GRM5, GRTP1, GSAP, GSDME, GSE1, GSTK1, GTF2E1, GTF3C1, GTF3C6, GTPBP1, GTPBP10, GTPBP2, GUCY1A2, GUCY2D, GULP1, GXYLT1, H1-7, H2AJ, HAAO, HAPLN1, HARS2, HAUS6, HAUS7, HAVCR2, HBS1L, HCFC1, HCN1, HCN2

Column: 262_2024_3627_MOESM6_ESM.pdf-25-Gene_name; 262_2024_3627_MOESM6_ESM.pdf-25-Gene_ID
Genes (46): HDAC9, HDGF, HDLBP, HEATR1, HECA, HECTD2, HECTD3, HECTD4, HEG1, HELZ2, HERC1, HERC4, HES3, HEXA, HEY2, HGS, HIC2, HID1, HIF1A, HINFP, HINT2, HIP1R, HIPK2, HIVEP2, HJURP, HLX, HMCN1, HMGA2, HMGB1, HMGCLL1, HMGCR, HMHB1, HNRNPA1L2, HNRNPA2B1, HNRNPK, HOXA1, HOXA4, HOXA9, HOXB13, HOXB3, HOXB4, HOXC4, HPS1, HPSE2, HRCT1, HRH3

Column: 262_2024_3627_MOESM6_ESM.pdf-26-Gene_name; 262_2024_3627_MOESM6_ESM.pdf-26-Gene_ID
Genes (43): CILK1, HSD17B4, HSF2, HSPA12B, HSPA8, HSPG2, HSPH1, HTATSF1, HTR1F, HTRA3, HTT, HUWE1, IAH1, ICA1L, ICE1, ICE2, ICMT, IDH2, IFFO2, IFNA2, IFNB1, IFRD2, IFT140, IGF1, IGF2, IGF2BP1, IGF2R, IGFBP5, IGHMBP2, IGLL5, IGSF11, IK, IKZF1, IKZF2, IKZF3, IL16, IL17RD, IL17RE, IL18R1, IL1RAP, IL33R, IL36R, IL38

Column: 262_2024_3627_MOESM6_ESM.pdf-27-Gene_name; 262_2024_3627_MOESM6_ESM.pdf-27-Gene_ID
Genes (40): DRC9, IL1RN, IL36RN, IL6ST, ILRUN, IMMT, IMPDH1, ING3, INO80, INPP5B, INPP5K, INPPL1, INSC, INSM2, INSYN2A, INTS1, INTS10, INVS, IPO9, IQCE, IQSEC1, IRAK3, IREB2, IRF1, IRS2, IRX2, ISCA1, ISL2, ISLR2, ISM1, ITCH, ITGA11, ITGA2, ITGA5, ITGA9, ITGAV, ITGB1BP2, ITGB2, ITGB4, ITGB6

Column: 262_2024_3627_MOESM6_ESM.pdf-28-Gene_name; 262_2024_3627_MOESM6_ESM.pdf-28-Gene_ID
Genes (44): BLTP1, ITIH5, ITM2C, ITPR3, ITSN1, IVNS1ABP, JADE1, JAKMIP1, JAM3, JPH2, JPT2, KALRN, KANK1, KANK2, KANSL1L, KANSL3, KAT6B, KATNBL1, KAZN, KCNAB1, KCNB1, KCNC3, KCNK3, KCNK4, KCNK5, KCNQ5, KCNT2, KCTD10, KCTD5, KCTD6, KCTD9, KDM1A, KDM3B, KDM4A, KDM4C, KDM5A, KDM6B, KDM7A, KHDRBS3, KHNYN, KHSRP, KIAA0232, KIAA0408, KIAA1217

Column: 262_2024_3627_MOESM6_ESM.pdf-29-Gene_name; 262_2024_3627_MOESM6_ESM.pdf-29-Gene_ID
Genes (44): CFAP92, ELAPOR1, KIAA1614, KIAA1671, KIAA2012, KIAA2013, KIF13A, KIF13B, KIF16B, KIF17, KIF19, KIF1A, KIF1B, KIF1C, KIF26A, KIF2A, KIF3B, KIF4A, KIF4B, KIF6, KIFC2, KIT, KLF2, KLF9, KLHDC2, KLHL17, KLHL18, KLHL21, KLHL29, KLHL35, KLHL4, KLHL8, KMT2A, KMT2B, KMT2D, KNDC1, KNG1, KNTC1, KPNA2, KPNA6, KRAS, KREMEN1, KRI1, KRT10

Column: 262_2024_3627_MOESM6_ESM.pdf-30-Gene_name; 262_2024_3627_MOESM6_ESM.pdf-30-Gene_ID
Genes (38): KRT24, KRT35, KRT83, KRT86, KRTAP26-1, KSR1, L1CAM, L3HYPDH, LAMA3, LAMA4, LAMA5, LAMB1, LAMB2, LAMC3, LAMP2, LAPTM4A, LAPTM4B, LARP1, LARP4, LARP6, LAT2, LATS1, LBX2, LCT, LDAH, LDHAL6B, LDLR, LEPROTL1, LETMD1, LGALS8, LGMN, LGR6, LHCGR, LHX4, LHX8, LIMCH1, LIMD1, LIMS1

Column: 262_2024_3627_MOESM6_ESM.pdf-31-Gene_name; 262_2024_3627_MOESM6_ESM.pdf-31-Gene_ID
Genes (41): LINGO1, LINS1, LIPT1, LLPH, LMBRD1, LMBRD2, LMF1, LMNTD1, LMO4, LMTK2, LMTK3, LONP2, LOXL3, LPAR4, LPIN2, LPL, LPP, LRATD1, LRCH1, LRIG2, LRIG3, LRP1, LRP1B, LRP4, LRP5, LRP6, LRP8, LRR1, LRRC28, LRRC31, LRRC36, LRRC37A3, LRRC37B, LRRC45, LRRC47, LRRC49, LRRC7, LRRC72, LRRC73, LRRC9, LRRFIP1

Column: 262_2024_3627_MOESM6_ESM.pdf-32-Gene_name; 262_2024_3627_MOESM6_ESM.pdf-32-Gene_ID
Genes (42): LRRFIP2, LRRK2, LRSAM1, LSP1, LSR, LTB4R, LTC4S, LUC7L3, LVRN, LY6K, LY75, LYG2, LYNX1, LYPLA1, LYRM2, LYRM7, LYST, LZIC, LZTR1, LZTS2, MACC1, MACF1, MAFA, MAFB, MAFG, MAGED1, MAGI1, MALRD1, MALT1, MAN1B1, MAN1C1, MAN2A1, MAN2A2, MANBA, MAP2K7, MAP3K13, MAP3K2, MAP3K20, MAP3K4, MAP3K6, MAP3K9, MAP4

Column: 262_2024_3627_MOESM6_ESM.pdf-33-Gene_name; 262_2024_3627_MOESM6_ESM.pdf-33-Gene_ID
Genes (43): MAP4, MAP4K2, MAP4K3, MAP4K5, MAP6, MAPK13, MAPK6, MAPK8IP1, MARK2, MAST1, MAST4, MAT2B, MATN2, MATN3, MBL2, MBNL3, MBP, MC4R, MCAT, MCC, MCCC2, MCFD2, MCHR1, MCM3AP, MCM6, MCM7, MCMDC2, MCRIP2, MCRS1, MCTP1, MCTP2, MDFIC, MDGA1, MDGA2, MDH1B, MDM2, MDN1, MECOM, MECP2, MED1, MED23, MED28, MEF2C

Column: 262_2024_3627_MOESM6_ESM.pdf-34-Gene_name; 262_2024_3627_MOESM6_ESM.pdf-34-Gene_ID
Genes (42): MEF2D, MEGF6, MEIS1, MEN1, MEPE, MESD, MESP2, METAP2, METTL23, MEX3B, MFAP1, MFSD1, MFSD12, MGAM, MGAT3, MGAT5B, MIA2, MIB1, MICAL1, MICAL3, MICALL2, MIEF1, MIER3, MINDY4, MINPP1, MIS18A, MKI67, MLF2, MLH1, MME, MMP12, MMP19, MNX1, MOB1A, MOB1B, MOB3B, MON1B, MON2, MOSPD1, SLC60A1, SLC60A2, TMT1A

Column: 262_2024_3627_MOESM6_ESM.pdf-35-Gene_name
Genes (40): MOXD1, MPDZ, MPRIP, MPZL3, MREG, MRNIP, MROH2A, MROH7, MROH8, MRPL12, MRPL19, MRPL28, MRPL35, MRPL42, MRPL9, MRPS10, MRPS31, MRTO4, MSL3B, MSRB3, MSTO1, MTA3, MTAP, MTCH1, MTCL1, MTERF1, MTF1, MTFMT, MTFR1, MTFR2, MTHFD1L, MTO1, MTR, MTSS1, MTUS1, MUC17, MUC19, MVB12A, MXD1, PALS1

Column: 262_2024_3627_MOESM6_ESM.pdf-35-Gene_ID
Genes (39): MOXD1, MPDZ, MPRIP, MPZL3, MREG, MRNIP, MROH2A, MROH7, MROH8, MRPL12, MRPL19, MRPL28, MRPL35, MRPL42, MRPL9, MRPS10, MRPS31, MRTO4, MSRB3, MSTO1, MTA3, MTAP, MTCH1, MTCL1, MTERF1, MTF1, MTFMT, MTFR1, MTFR2, MTHFD1L, MTO1, MTR, MTSS1, MTUS1, MUC17, MUC19, MVB12A, MXD1, PALS1

Column: 262_2024_3627_MOESM6_ESM.pdf-36-Gene_name; 262_2024_3627_MOESM6_ESM.pdf-36-Gene_ID
Genes (46): HEMK2, MYADML2, MYBPC3, MYBPHL, MYH7B, MYLK, MYLK4, MYO18A, MYO18B, MYO1C, MYO3A, MYO3B, MYO5A, MYO7A, MYOF, MYOT, MYRFL, N4BP2, NAA15, NAA30, NACC2, NAIF1, NANP, NASP, NAT10, NAT16, NAV1, NAV2, NBEAL2, NCAPD2, NCBP1, NCDN, NCF2, NCOA2, NCOA7, NDOR1, NDRG1, NDUFA11, NEB, NEBL, NEFM, NEGR1, NEK4, NEK5, NEK6, NEMP1

Column: 262_2024_3627_MOESM6_ESM.pdf-37-Gene_name; 262_2024_3627_MOESM6_ESM.pdf-37-Gene_ID
Genes (45): NEUROD4, NF1, NFAM1, NFAT5, NFATC2, NFE2L2, NFE2L3, NFIB, NHLH1, NHS, NHSL1, NICN1, NINL, NIPA1, NIPBL, NKD1, NKIRAS2, NKRF, NKTR, NKX2-1, NKX2-3, NKX2-4, NKX6-1, NLGN2, NLK, NLRP12, NMRK1, NMT2, NNT, NOC3L, NOD1, NOL11, NOL6, NOP9, NOS3, NOSIP, NOTCH2, NOVA1, NPAP1, NPEPPS, NPPC, NPR3, NPRL2, NR1D1, NR1D2

Column: 262_2024_3627_MOESM6_ESM.pdf-38-Gene_name; 262_2024_3627_MOESM6_ESM.pdf-38-Gene_ID
Genes (44): NR1I2, NR2F2, NR5A1, NR6A1, NRAS, NRBF2, NRBP2, NRCAM, NRF1, NRG4, NRIP1, NRIP3, NRP1, NRXN1, NRXN3, NSMCE2, NSMCE4A, NSMF, NSUN4, NT5C1A, NT5C3A, NT5DC1, NTM, NTN4, NTN5, NTNG1, NTRK1, NTRK3, NTS, NUAK2, NUBP1, NUCKS1, NUDT9, NUFIP1, NUMA1, NUP107, NUP205, NUP210L, NUP214, NUP85, NUS1, NUSAP1, NUTM2F, NWD1

Column: 262_2024_3627_MOESM6_ESM.pdf-39-Gene_name
Genes (44): NXPE2, NXPH3, NYAP1, OARD1, OAS3, OBSCN, OCM, OCRL, ODAPH, ODF2, ODF2L, OGA, OGDH, OLFM3, OLR1, ONECUT1, OOEP, OPCML, OPLAH, OR10G3, OR13D1, OR4C16, OR51I2, OR52A1, OR5B17, ORC2, OSBP2, OSBPL1A, OSBPL3, OSBPL6, OSGIN2, OSTM1, OSTN, OTOGL, OTUB1, OTUD4, OTUD7B, OTX2, OVOL1, OXGR1, P2RX1, PACSIN2, PAK6, PAMR1

Column: 262_2024_3627_MOESM6_ESM.pdf-39-Gene_ID
Genes (43): NXPE2, NXPH3, NYAP1, OARD1, OAS3, OBSCN, OCM, OCRL, ODAPH, ODF2, ODF2L, OGA, OGDH, OLFM3, OLR1, ONECUT1, OOEP, OPCML, OPLAH, OR10G3, OR13D1, OR4C16, OR51I2, OR52A1, OR5B17, ORC2, OSBP2, OSBPL1A, OSBPL3, OSBPL6, OSGIN2, OSTM1, OSTN, OTOGL, OTUB1, OTUD4, OTUD7B, OTX2, OVOL1, OXGR1, P2RX1, PACSIN2, PAMR1

Column: 262_2024_3627_MOESM6_ESM.pdf-40-Gene_name; 262_2024_3627_MOESM6_ESM.pdf-40-Gene_ID
Genes (46): PANX2, PAOX, PAPOLA, PAPPA, PARD6B, PARG, PARK7, PARM1, PARP11, PARP14, PARP2, PARP8, PARP9, PASK, PATJ, PATZ1, PAWR, PAX6, PAX7, PAXBP1, PBXIP1, PCBP2, PCDH15, PCDHA5, PCDHA7, PCDHB1, PCDHB13, PCDHB6, PCDHGA2, PCGF3, PCGF6, PCLO, PCMT1, PCMTD1, PCNX1, PCSK5, PCSK7, PDCD11, PDCD1LG2, PDE10A, PDE4B, PDGFA, PDGFD, PDHX, PDLIM5, PDP2

Column: 262_2024_3627_MOESM6_ESM.pdf-41-Gene_name; 262_2024_3627_MOESM6_ESM.pdf-41-Gene_ID
Genes (44): PDPK1, PDPN, PDS5A, PDSS2, PDXK, PDZRN3, PEAK1, PEAR1, PELI2, PELI3, PER2, PEX10, PEX5, PEX5L, PFKFB2, PFKP, PGAP1, PGBD4, PGM2, PGM3, PGM5, PHACTR1, PHACTR3, PHB1, PHETA1, PHF13, PHF20L1, PHF24, PHF6, PHF7, PHLDB1, PHLDB2, PHLDB3, PIEZO1, PIGT, PIK3C2B, PIK3C3, PIK3CA, PIK3R1, PIK3R3, PIKFYVE, PIM2, PIP4P2, PIP5K1C

Column: 262_2024_3627_MOESM6_ESM.pdf-42-Gene_name; 262_2024_3627_MOESM6_ESM.pdf-42-Gene_ID
Genes (42): PIP5K1C, PITPNB, PITPNM2, PITPNM3, PITX3, PJA2, PKD1L2, PKD2, PKIA, PKN1, PKNOX1, PKP2, PKP3, PKP4, PLA2G2C, PLA2G2F, PLA2G4C, PLA2G6, PLA2R1, PLAA, PLCB3, PLCH1, PLCXD3, PLEKHG3, PLEKHG4B, PLOD3, PLPP3, PLPP6, PLS1, PLSCR1, PLSCR2, PLSCR4, PLXDC1, PLXNA1, PLXNA4, PLXNB1, PLXNB2, PLXNC1, PM20D2, PMEPA1, PMF1, PNISR

Column: 262_2024_3627_MOESM6_ESM.pdf-43-Gene_name; 262_2024_3627_MOESM6_ESM.pdf-43-Gene_ID
Genes (42): PNMA1, PNPLA6, PNPLA8, PNPT1, PNRC2, POFUT1, POGZ, POLA2, POLD2, POLE, POLL, POLQ, POLR2A, POLR2E, POLR2M, POLR3A, POLR3F, POLR3G, POMT2, POU2F1, POU2F2, POU5F2, POU6F2, PPA2, PPARA, PPARGC1B, PPFIA1, PPFIA3, PPFIBP1, PPIA, PPID, PPIH, PPIL2, PPIL6, PPM1A, PPM1B, PPM1D, PPM1L, PPM1M, PPP1R13B, PPP1R15B, PPP1R16B

Column: 262_2024_3627_MOESM6_ESM.pdf-44-Gene_name
Genes (44): PPP1R27, PPP2R1B, PPP2R3A, PPP2R5C, PPP4R1, PPP4R3A, PPP4R3B, PPP6C, PPP6R1, PRAC2, PRDM15, PRDM16, PRDM4, PRDM6, PRDX2, PRDX3, PRDX6, PRKACB, PRKCB, PRKCZ, PRKD3, PRKDC, PRKG1, PRL, PRLHR, PRLR, PRMT6, PRMT7, PRMT9, PROC, PROCR, PROM1, PRORP, PROS1, PROSER3, PRPF19, PRPF39, PRPF40A, PRR14L, PRR19, PRR22, PRR27, PRRC2B, PRRC2C
